Paper: PMC5287231
Source: Rummagene, which extracts columns of genes from supplementary tables. Genes are given as human symbols even where the study used another organism, and not in the table's order.

Column: supp_gr.203679.115_Supplemental_Table_S2.xls-Pluripotent_state-Ensembl_Human_Gene_ID
Caption: Supplemental Material
Genes (140): ACTB, ACVR1B, ADD3, AIF1L, ANP32A, ATF7IP, ATP5F1D, B3GNT2, BCAR3, CASC3, CBS, CBX1, CCND1, CDH1, CDH3, CDIPT, CDK15, CIRBP, CLDN11, CMTM8, COPZ2, CPN2, CRABP2, CRAT, CSNK1G2, CYP2F1, DLL3, EEF1A1, EFNA3, EIF1, EIF2B3, EML1, EPHA2, EXOSC1, EZR, FAU, FGF19, FOXH1, FSCN1, FZD7, GFM2, GNAI2, GNS, HEXB, HNRNPAB, HNRNPF, HS6ST1, ID1, IER5L, IFT22, IGF2BP1, IGF2BP3, IRF2BPL, ITGA11, ITGA6, JARID2, JUP, KCTD13, KIF2C, KRT17, LASP1, LDHD, LITAF, LMNA, LOC102724560, LTO1, MAP2K2, MIDN, MKNK2, MOB3A, MSI2, MYCN, NCOA2, NGDN, NHSL3, NR5A1, NRP2, NTMT1, PALM, PATJ, PAWR, PGAM1, PGAM4, PHYKPL, PIAS4, PIM1, PPARD, PPP1R12A, PRDM14, PRKCZ, PRPH2, PTBP1, PTCH2, PTPA, PUS1, PYGM, QKI, QPCTL, R3HDM4, RARA, RBCK1, REEP3, RFPL4A, RNF220, RNPEP, RPL10A, RPRD2, RPS25, SALL4, SDC4, SF1, SH3BP4, SKI, SKIL, SLC45A1, SLC52A1, SNN, SPTBN2, SSBP4, TACC3, TCF7L1, TFIP11, THOC6, TM7SF2, TMBIM1, TRA2A, TRIM47, TRMU, TRPT1, U2AF1, UBE2Z, VPS51, YARS1, ZBTB7B, ZNF251, ZNF346, ZNF7, ZNF784, ZNHIT2, ZNRD2

Column: supp_gr.203679.115_Supplemental_Table_S2.xls-Pluripotent_state-HGNC_symbol
Caption: Supplemental Material
Genes (140): ACTB, ACVR1B, ADD3, AIF1L, ANP32A, ATF7IP, ATP5F1D, B3GNT2, BCAR3, CASC3, CBS, CBX1, CCND1, CDH1, CDH3, CDIPT, CDK15, CIRBP, CLDN11, CMTM8, COPZ2, CPN2, CRABP2, CRAT, CSNK1G2, CYP2F1, DLL3, EEF1A1, EFNA3, EIF1, EIF2B3, EML1, EPHA2, EXOSC1, EZR, FAU, FGF19, FOXH1, FSCN1, FZD7, GFM2, GNAI2, GNS, HEXB, HNRNPAB, HNRNPF, HS6ST1, ID1, IER5L, IFT22, IGF2BP1, IGF2BP3, IRF2BPL, ITGA11, ITGA6, JARID2, JUP, KCTD13, KIF2C, KRT17, LASP1, LDHD, LITAF, LMNA, LTO1, MAP2K2, MIDN, MKNK2, MOB3A, MSI2, MYCN, NCOA2, NGDN, NHSL3, NR5A1, NRP2, NTMT1, PALM, PATJ, PAWR, PGAM1, PGAM4, PHYKPL, PIAS4, PIM1, PPARD, PPP1R12A, PRDM14, PRKCZ, PRPH2, PRSS50, PTBP1, PTCH2, PTPA, PUS1, PYGM, QKI, QPCTL, R3HDM4, RARA, RBCK1, REEP3, RFPL4A, RNF220, RNPEP, RPL10A, RPRD2, RPS25, SALL4, SDC4, SF1, SH3BP4, SKI, SKIL, SLC45A1, SLC52A1, SNN, SPTBN2, SSBP4, TACC3, TCF7L1, TFIP11, THOC6, TM7SF2, TMBIM1, TRA2A, TRIM47, TRMU, TRPT1, U2AF1, UBE2Z, VPS51, YARS1, ZBTB7B, ZNF251, ZNF346, ZNF7, ZNF784, ZNHIT2, ZNRD2

Column: supp_gr.203679.115_Supplemental_Table_S2.xls-Brain-Ensembl_Human_Gene_ID
Caption: Supplemental Material
Genes (498): ABCF1, ABLIM1, ACADVL, ACTB, ACTR2, ADAT3, ADD3, ADIPOR2, AGAP2, AGPAT2, AGPAT3, AK2, AKT3, ALKBH7, AMER2, AMH, ANK2, ANKRD13B, ANKS1B, ANP32A, APAF1, ARCN1, ARFIP2, ARL4D, ASB16, ASPDH, ATF1, ATL1, ATP2B2, ATP2B3, ATP5F1D, ATP6V0B, ATP6V0E1, ATXN7L3, B3GNT2, B9D1, BABAM2, BCAR3, BCL11B, BCL2L1, BGN, BHLHE40, BIN1, BIRC7, BRF1, BRMS1, BSG, BTBD2, BTBD6, C14orf119, C19orf12, C19orf47, C1QTNF4, C1QTNF5, C6orf136, C9orf78, CAB39, CABIN1, CACNA1C, CACNB4, CAMK2N2, CAMSAP1, CANT1, CAPG, CASQ1, CBR1, CBR3, CD74, CDH15, CDIPT, CDK5R1, CELF1, CELF2, CELF5, CEP112, CHAF1A, CHGA, CHTF18, CIMAP1B, CIMIP2B, CISH, CKB, CLSTN1, CLYBL, CNN2, COL18A1, COL20A1, COL8A2, COX4I2, CREB3L1, CREB3L2, CREB3L3, CRIP1, CRY2, CRYAA, CSNK1G2, CSPG5, CTDNEP1, CTDSPL, CTNNBIP1, CUEDC1, CYGB, CYP2W1, DAND5, DBP, DCP1B, DDX20, DDX42, DDX49, DGCR2, DHDDS, DHRS13, DIDO1, DIP2B, DIPK1B, DIRAS1, DNMT3A, DPF3, DPH2, DPYSL5, DTNB, DUSP8, DVL2, EDN2, EEF2K, EFR3B, EGFL7, EGFL8, ELAVL1, ELAVL3, ELK3, ELL, ELP5, ENGASE, ENSA, ENTPD2, ERC1, ESRRA, EXOSC10, FAM131C, FANCD2, FEZ1, FKBP8, FNBP1L, FNDC5, FNTB, FOXN3, FOXO1, FOXO3, FRMD4A, FRYL, FSCN1, FSTL3, FYN, G6PC3, GABBR2, GABPB2, GADD45B, GARNL3, GATAD2B, GDPD1, GET3, GGA3, GINS2, GINS3, GIT2, GLB1L, GLTP, GNAI2, GNAT1, GNB1, GNB5, GNG13, GNG7, GOLPH3L, GPR107, GRB2, GRIN1, GSE1, GSK3A, GSN, GSS, GTF2F1, HAUS3, HDGFL2, HEMK1, HES7, HIP1, HIVEP2, HMG20B, HNRNPC, HSD17B1, ID1, ID3, INAVA, INPP4A, IRF2BP2, IRF2BPL, ITM2C, ITPK1, JOSD2, KAZN, KCNC1, KCND3, KCNH2, KCNH6, KCNK6, KHDRBS1, KIAA0232, KIF1B, KLF1, KLF13, KMT2A, LARGE2, LDB1, LDLRAP1, LIMK1, LIMK2, LIN28A, LMNA, LOC102724652, LSM12, LSM4, LYSET, LZIC, MACO1, MAL, MAP2K2, MAP2K7, MAPK1, MAPK12, MAPK4, MASP2, MAT2A, MATR3, MAX, MCAM, MCL1, MDK, MDM4, MED25, MED27, MEF2C, MEF2D, MEGF8, METTL26, MGA, MIDN, MIF4GD, MIMS1, MINDY1, MKLN1, MKNK2, MLLT11, MOB2, MOB3A, MPEG1, MPND, MPP2, MRPS18B, MSRA, MTCH2, MTMR6, MTSS2, MXI1, MYBPC3, MYBPH, MYBPHL, MYH7, MYO5A, MYOZ1, MYT1L, NAXE, NCAM1, NCAPH2, NCOA5, NCS1, NDOR1, NDRG3, NDRG4, NDUFS3, NDUFS5, NELFB, NEO1, NEUROD2, NFIA, NFIX, NFYC, NKAPD1, NME4, NMNAT1, NOL4L, NOTCH1, NPM2, NR1H3, NSFL1C, NTMT1, NTRK2, NUDT16L1, OCIAD2, ODAD3, OLFM1, PALM3, PAQR7, PC, PCDHGA1, PCDHGA2, PDE6D, PER1, PEX19, PHACTR3, PHB2, PIGH, PIK3CD, PIK3IP1, PLCB3, PLCD1, PLXNB2, POFUT2, POLD1, POLN, POMC, PPARA, PPDPF, PPM1F, PPM1H, PPP1R10, PPP1R13B, PPP1R14B, PPP2R2C, PPP3CA, PRC1, PRDX5, PRKAG2, PRKCSH, PRKCZ, PRMT1, PROKR2, PRPH2, PRSS8, PSMC3, PSMC5, PSMD11, PTH1R, PTK2, PTK6, PTPN23, PTPRJ, PWP2, QKI, RAB11FIP4, RAB15, RAB25, RAB2A, RAB35, RAB3A, RABL2B, RACGAP1, RAD23A, RAP1GAP, RASSF8, RBKS, RBM44, RBP7, RBPMS2, REEP3, REEP6, REXO1, RHBG, RHCG, RHOF, RIC3, RIMS3, RNF14, RNF19B, RNPEP, RPL29, RPS14, RPUSD1, SACK1D, SAE1, SAV1, SCAMP4, SCN1B, SELENOO, SERPINH1, SETD3, SF3B4, SFN, SGK1, SH3GL1, SHBG, SHISA4, SIPA1L1, SKI, SLC20A2, SLC25A23, SLC25A41, SLC29A4, SLC2A2, SLC39A13, SLC4A1, SLC5A1, SLC6A4, SMARCC1, SNAI1, SNAP25, SND1, SPI1, SPIB, SPPL3, SPRED2, SRM, SRMS, SRSF5, SSBP1, SSBP4, ST3GAL3, STMN1, STMN4, STOM, STOML2, STRADA, SUPT7L, SUSD3, SUSD6, SYNGR1, SYT13, TBC1D17, TESC, TEX264, TFB1M, THBS4, THOP1, TIMM17A, TMEM106A, TMEM120A, TMEM120B, TMEM178A, TMEM51, TMEM88, TMT1A, TMUB2, TNIK, TNNC2, TOB1, TOP1, TOP6BL, TP53BP1, TP53BP2, TRAF7, TRIM3, TRIM35, TRIM9, TRIO, TRPC4AP, TRPV4, TRUB2, TSHZ1, TSPAN31, TTC7B, TTC9B, TUBA1A, TUBGCP4, TYRO3, UBE2C, UBE4B, UBL7, UBR7, UBTF, UBXN6, USP2, USP20, VAMP2, VEZF1, VPS33B, VPS9D1, VSX1, WNT5B, WSB1, XPR1, XRCC3, YIF1A, YPEL1, YPEL2, YWHAH, ZBTB16, ZFYVE21, ZHX2, ZIC1, ZIC2, ZIC5, ZNF207, ZNF362, ZNF395, ZNF526, ZP3, ZSWIM2

Column: supp_gr.203679.115_Supplemental_Table_S2.xls-Brain-HGNC_symbol
Caption: Supplemental Material
Genes (498): ABCF1, ABLIM1, ACADVL, ACTB, ACTR2, ADAT3, ADD3, ADIPOR2, AGAP2, AGPAT2, AGPAT3, AK2, AKT3, ALKBH7, AMER2, AMH, ANK2, ANKRD13B, ANKS1B, ANP32A, APAF1, ARCN1, ARFIP2, ARL4D, ASB16, ASPDH, ATF1, ATL1, ATP2B2, ATP2B3, ATP5F1D, ATP6V0B, ATP6V0E1, ATXN7L3, B3GNT2, B9D1, BABAM2, BCAR3, BCL11B, BCL2L1, BGN, BHLHE40, BIN1, BIRC7, BRF1, BRMS1, BSG, BTBD2, BTBD6, C14orf119, C19orf12, C19orf47, C1QTNF4, C1QTNF5, C6orf136, C9orf78, CAB39, CABIN1, CACNA1C, CACNB4, CAMK2N2, CAMSAP1, CANT1, CAPG, CASQ1, CBR1, CBR3, CD74, CDH15, CDIPT, CDK5R1, CELF1, CELF2, CELF5, CEP112, CHAF1A, CHGA, CHTF18, CIMAP1B, CIMIP2B, CISH, CKB, CLSTN1, CLYBL, CNN2, COL18A1, COL20A1, COL8A2, COX4I2, CREB3L1, CREB3L2, CREB3L3, CRIP1, CRY2, CRYAA, CSNK1G2, CSPG5, CTDNEP1, CTDSPL, CTNNBIP1, CUEDC1, CYGB, CYP2W1, DAND5, DBP, DCP1B, DDX20, DDX42, DDX49, DGCR2, DHDDS, DHRS13, DIDO1, DIP2B, DIPK1B, DIRAS1, DNMT3A, DPF3, DPH2, DPYSL5, DTNB, DUSP8, DVL2, EDN2, EEF2K, EFR3B, EGFL7, EGFL8, ELAVL1, ELAVL3, ELK3, ELL, ELP5, ENGASE, ENSA, ENTPD2, ERC1, ESRRA, EXOSC10, FAM131C, FANCD2, FEZ1, FKBP8, FNBP1L, FNDC5, FNTB, FOXN3, FOXO1, FOXO3, FRMD4A, FRYL, FSCN1, FSTL3, FYN, G6PC3, GABBR2, GABPB2, GADD45B, GARNL3, GATAD2B, GDPD1, GET3, GGA3, GINS2, GINS3, GIT2, GLB1L, GLTP, GNAI2, GNAT1, GNB1, GNB5, GNG13, GNG7, GOLPH3L, GPR107, GRB2, GRIN1, GSE1, GSK3A, GSN, GSS, GTF2F1, HAUS3, HEMK1, HES7, HIP1, HIVEP2, HMG20B, HNRNPC, HSD17B1, ID1, ID3, INAVA, INPP4A, IRF2BP2, IRF2BPL, ITM2C, ITPK1, JOSD2, KAZN, KCNC1, KCND3, KCNH2, KCNH6, KCNK6, KHDRBS1, KIAA0232, KIF1B, KLF1, KLF13, KMT2A, LARGE2, LDB1, LDLRAP1, LIMK1, LIMK2, LIN28A, LMNA, LSM12, LSM4, LYSET, LZIC, MACO1, MAL, MAP2K2, MAP2K7, MAPK1, MAPK12, MAPK4, MASP2, MAT2A, MATR3, MAX, MCAM, MCL1, MDK, MDM4, MED25, MED27, MEF2C, MEF2D, MEGF8, METTL26, MGA, MIDN, MIF4GD, MIMS1, MINDY1, MKLN1, MKNK2, MLLT11, MOB2, MOB3A, MPEG1, MPND, MPP2, MRPS18B, MSRA, MTCH2, MTMR6, MTSS2, MXI1, MYBPC3, MYBPH, MYBPHL, MYH7, MYO5A, MYOZ1, MYT1L, NAXE, NCAM1, NCAPH2, NCOA5, NCS1, NDOR1, NDRG3, NDRG4, NDUFS3, NDUFS5, NELFB, NEO1, NEUROD2, NFIA, NFIX, NFYC, NKAPD1, NME4, NMNAT1, NOL4L, NOTCH1, NPM2, NR1H3, NSFL1C, NTMT1, NTRK2, NUDT16L1, OCIAD2, ODAD3, OLFM1, PALM2AKAP2, PALM3, PAQR7, PC, PCDHGA1, PCDHGA2, PDE6D, PER1, PEX19, PHACTR3, PHB2, PIGH, PIK3CD, PIK3IP1, PLCB3, PLCD1, PLXNB2, POFUT2, POLD1, POLN, POMC, PPARA, PPDPF, PPM1F, PPM1H, PPP1R10, PPP1R13B, PPP1R14B, PPP2R2C, PPP3CA, PRC1, PRDX5, PRKAG2, PRKCSH, PRKCZ, PRMT1, PROKR2, PRPH2, PRSS8, PSMC3, PSMC5, PSMD11, PTH1R, PTK2, PTK6, PTPN23, PTPRJ, PWP2, QKI, RAB11FIP4, RAB15, RAB25, RAB2A, RAB35, RAB3A, RABL2B, RACGAP1, RAD23A, RAP1GAP, RASSF8, RBKS, RBM44, RBP7, RBPMS2, REEP3, REEP6, REXO1, RFLNA, RHBG, RHCG, RHOF, RIC3, RIMS3, RNF14, RNF19B, RNPEP, RPL29, RPS14, RPUSD1, SACK1D, SAE1, SAV1, SCAMP4, SCN1B, SCO2, SERPINH1, SETD3, SF3B4, SFN, SGK1, SH3GL1, SHBG, SHISA4, SIPA1L1, SKI, SLC20A2, SLC25A23, SLC25A41, SLC29A4, SLC2A2, SLC39A13, SLC4A1, SLC5A1, SLC6A4, SMARCC1, SNAI1, SNAP25, SND1, SPI1, SPIB, SPPL3, SPRED2, SRM, SRMS, SRSF5, SSBP1, SSBP4, ST3GAL3, STMN1, STMN4, STOM, STOML2, STRADA, SUPT7L, SUSD3, SUSD6, SYNGR1, SYT13, TBC1D17, TESC, TEX264, TFB1M, THBS4, THOP1, TIMM17A, TMEM106A, TMEM120A, TMEM120B, TMEM178A, TMEM51, TMEM88, TMT1A, TMUB2, TNIK, TNNC2, TOB1, TOP1, TOP6BL, TP53BP1, TP53BP2, TRAF7, TRIM3, TRIM35, TRIM9, TRIO, TRPC4AP, TRPV4, TRUB2, TSHZ1, TSPAN31, TTC7B, TTC9B, TUBA1A, TUBGCP4, TYRO3, UBE2C, UBE4B, UBL7, UBR7, UBTF, UBXN6, USP2, USP20, VAMP2, VEZF1, VPS33B, VPS9D1, VSX1, WNT5B, WSB1, XPR1, XRCC3, YIF1A, YPEL1, YPEL2, YWHAH, ZBTB16, ZFYVE21, ZHX2, ZIC1, ZIC2, ZIC5, ZNF207, ZNF362, ZNF395, ZNF526, ZP3, ZSWIM2

Column: supp_gr.203679.115_Supplemental_Table_S2.xls-Heart-Ensembl_Human_Gene_ID
Caption: Supplemental Material
Genes (423): ABCF1, ABLIM1, ACLY, ACSS1, ACTB, ACTMAP, ACVR1B, ACVRL1, ADA, ADD3, ADRM1, AGPAT2, AK1, AKAP1, AKT1, ALAD, AMOTL2, AMT, ANGPTL2, ANKH, ANKRD13B, ANKRD52, ANP32A, AP2S1, APTX, ARHGAP10, ARPC3, ASAP2, ASPDH, ATP1A1, ATP1B1, ATP2A2, ATP5F1D, ATP6V0A1, ATP6V0D1, B4GALT1, BAG1, BAZ2B, BCL2L1, BCL6, BCL9L, BCOR, BHLHE40, BHLHE41, BMPR1A, BSG, C19orf53, C6orf136, CA7, CACNB3, CAP2, CAPG, CAPN8, CASC3, CAVIN1, CAVIN2, CCDC102A, CCDC85B, CCN1, CCN5, CD81, CDC42EP3, CDH15, CDH2, CDK9, CDPF1, CES2, CFAP20, CHAC1, CIRBP, CITED4, CKB, COL4A1, COL8A2, COQ8A, CORO6, COX4I2, CREG1, CRIP1, CRLF1, CSF3R, CSNK1E, CSNK1G2, CSNK2A2, CTCF, CTDSP2, CTPS1, CTRB1, CTRB2, CTSD, CUEDC1, CUL4A, CYP2W1, CYTH1, DAAM1, DBP, DENND2B, DIPK1B, DKK3, DLL4, DMRT1, DNAJC28, DOHH, DPF2, DPH1, DPM2, DPYSL2, DUSP1, DYRK3, ECE1, EEIG1, EFEMP2, EFNA2, EGFL7, ELK3, ELL, ENGASE, ENSA, ENTPD3, ERGIC1, ETV4, EZH1, FAM13B, FAM53B, FANCC, FGF22, FIBP, FKBP8, FNDC3B, FOSB, FOSL1, FOXN3, FOXO3, FPGS, FRMD4A, FSCN1, FSCN2, FSTL1, FSTL3, GAB1, GAS6, GATA5, GATAD2A, GET3, GFAP, GIMAP8, GNA12, GNAI2, GNAT1, GOLPH3L, GPHA2, GPN3, GRK3, GSK3A, HAND2, HDHD3, HEG1, HES1, HHATL, HIF1A, HMG20A, HOOK2, HRH3, HSD11B2, HYAL3, ID1, IER5, IFITM5, IFRD2, IFT81, IL10, INO80, INSR, IRF1, IRF2, IRF2BP2, IRF2BPL, JAG1, JOSD2, JUN, JUNB, KANSL2, KCTD10, KIAA2013, KLF1, KLF13, KLF2, KLF6, KLF7, KLF9, KMT5B, LAMA4, LAMA5, LARS2, LATS2, LBH, LDB3, LIMCH1, LIMK2, LMNA, LMO7, LPP, LRRC58, LSM12, LZTS2, MAFF, MAFK, MAGI1, MAP2K2, MAPK12, MAPKAPK2, MAPKAPK3, MB, MCL1, MDM4, MEF2D, MFN2, MGLL, MIDN, MKLN1, MKNK2, MLC1, MLX, MOB3A, MRI1, MRPS18B, MRPS23, MSL1, MTFMT, MTSS1, MTX1, MYL12A, MYL12B, MYLIP, MYLK2, NAE1, NANOS3, NAPA, NDOR1, NEURL1B, NFIA, NKX2-5, NOA1, NPLOC4, NR1D1, NR4A1, NRARP, NRP1, NSMCE2, NSMCE4A, OAZ2, OPN4, OSBPL2, OTULIN, OVGP1, PALM, PDE6D, PDE6G, PDLIM1, PDP1, PDZD7, PER1, PEX26, PHF5A, PIAS4, PIM3, PKIG, PLEC, PLEKHM2, PLK3, PLOD1, PLXNB2, PODXL, POLD1, POLE3, POLR2B, POLR3GL, POLR3H, PPARA, PPP1R10, PPP1R13B, PPP1R15B, PPP1R3C, PRKAR1A, PRKCH, PRKCZ, PRMT9, PRPF6, PRPF8, PRXL2A, PSMC3IP, PSMG3, PXYLP1, QPCTL, RAD51B, RALGPS1, RAMP2, RARA, RBFOX2, RBM24, RBM34, RBPMS2, RCSD1, RDH13, REM1, RGS3, RHBG, RHO, RHOV, RIPOR1, RNF41, RPLP0, RPS21, RTKN2, SAE1, SAP18, SART1, SASH1, SCMH1, SCPEP1, SELENOO, SEMA4C, SERPINH1, SFN, SFXN3, SH3GLB2, SH3PXD2A, SIPA1L2, SKA3, SKI, SLC12A8, SLC22A5, SLC25A26, SLC25A44, SLC25A51, SLC38A2, SLC43A2, SLC45A1, SLC48A1, SLC6A6, SLCO3A1, SLX4IP, SMAD7, SMC3, SMC5, SNAI1, SNRPA, SNRPD2, SNX1, SNX25, SPNS2, SPNS3, SRL, SRSF5, SSBP4, SSNA1, STK33, STN1, STOML2, STUM, STX6, SULT2B1, SUSD6, TALDO1, TAMALIN, TBXAS1, TCF3, TCTA, TEF, TGFB2, TGFBR2, THBS3, THRA, TLCD2, TMEM160, TMEM184A, TMEM184B, TMEM184C, TMEM203, TMEM59L, TMEM88, TOMM20, TOP1, TRABD, TRIM47, TRIM66, TSC22D3, TSPAN13, TSPAN4, TSR1, TSSC4, TSSK6, TTC7B, TTPAL, TUBG1, TXN, TXN2, TXNIP, UCHL3, USE1, USP2, USP30, VAMP2, VASP, VEZF1, VGLL4, VPS18, VPS25, VPS29, WDR18, WDSUB1, WIPI1, WWTR1, XPO4, XRCC3, ZBTB16, ZFP36L1, ZFP36L2, ZFYVE28, ZHX2, ZMIZ1, ZMYND8, ZP3

Column: supp_gr.203679.115_Supplemental_Table_S2.xls-Heart-HGNC_symbol
Caption: Supplemental Material
Genes (424): ABCF1, ABLIM1, ACLY, ACSS1, ACTB, ACTMAP, ACVR1B, ACVRL1, ADA, ADD3, ADRM1, AGPAT2, AK1, AKAP1, AKT1, ALAD, AMOTL2, AMT, ANGPTL2, ANKH, ANKRD13B, ANKRD52, ANP32A, AP2S1, APTX, ARHGAP10, ARPC3, ASAP2, ASPDH, ATP1A1, ATP1B1, ATP2A2, ATP5F1D, ATP6V0A1, ATP6V0D1, B4GALT1, BAG1, BAZ2B, BCL2L1, BCL6, BCL9L, BCOR, BHLHE40, BHLHE41, BMPR1A, BSG, C19orf53, C6orf136, CA7, CACNB3, CAP2, CAPG, CAPN8, CASC3, CAVIN1, CAVIN2, CCDC102A, CCDC85B, CCN1, CCN5, CD81, CDC42EP3, CDH15, CDH2, CDK9, CDPF1, CES2, CFAP20, CHAC1, CIRBP, CITED4, CKB, COL4A1, COL8A2, COQ8A, CORO6, COX4I2, CREG1, CRIP1, CRLF1, CSF3R, CSNK1E, CSNK1G2, CSNK2A2, CTCF, CTDSP2, CTPS1, CTRB1, CTRB2, CTSD, CUEDC1, CUL4A, CYP2W1, CYTH1, DAAM1, DBP, DENND2B, DIPK1B, DKK3, DLL4, DMRT1, DNAJC28, DOHH, DPF2, DPH1, DPM2, DPYSL2, DUSP1, DYRK3, ECE1, EEIG1, EFEMP2, EFNA2, EGFL7, ELK3, ELL, ENGASE, ENSA, ENTPD3, ERGIC1, ETV4, EZH1, FAM13B, FAM53B, FANCC, FGF22, FIBP, FKBP8, FNDC3B, FOSB, FOSL1, FOXN3, FOXO3, FPGS, FRMD4A, FSCN1, FSCN2, FSTL1, FSTL3, GAB1, GAS6, GATA5, GATAD2A, GET3, GFAP, GIMAP8, GNA12, GNAI2, GNAT1, GOLPH3L, GPHA2, GPN3, GRK3, GSK3A, HAND2, HDHD3, HEG1, HES1, HHATL, HIF1A, HMG20A, HOOK2, HRH3, HSD11B2, HYAL3, ID1, IER5, IFITM5, IFRD2, IFT81, IL10, INO80, INSR, IQCJ-SCHIP1, IRF1, IRF2, IRF2BP2, IRF2BPL, JAG1, JOSD2, JUN, JUNB, KANSL2, KCTD10, KIAA2013, KLF1, KLF13, KLF2, KLF6, KLF7, KLF9, KMT5B, LAMA4, LAMA5, LARS2, LATS2, LBH, LDB3, LIMCH1, LIMK2, LMNA, LMO7, LPP, LRRC58, LSM12, LZTS2, MAFF, MAFK, MAGI1, MAP2K2, MAPK12, MAPKAPK2, MAPKAPK3, MB, MCL1, MDM4, MEF2D, MFN2, MGLL, MIDN, MKLN1, MKNK2, MLC1, MLX, MOB3A, MRI1, MRPS18B, MRPS23, MSL1, MTFMT, MTSS1, MTX1, MYL12A, MYL12B, MYLIP, MYLK2, NAE1, NANOS3, NAPA, NDOR1, NEURL1B, NFIA, NKX2-5, NOA1, NPLOC4, NR1D1, NR4A1, NRARP, NRP1, NSMCE2, NSMCE4A, OAZ2, OPN4, OSBPL2, OTULIN, OVGP1, PALM, PALM2AKAP2, PDE6D, PDE6G, PDLIM1, PDP1, PDZD7, PER1, PEX26, PHF5A, PIAS4, PIM3, PKIG, PLEC, PLEKHM2, PLK3, PLOD1, PLXNB2, PODXL, POLD1, POLE3, POLR2B, POLR3GL, POLR3H, PPARA, PPP1R10, PPP1R13B, PPP1R15B, PPP1R3C, PRKAR1A, PRKCH, PRKCZ, PRMT9, PRPF6, PRPF8, PRXL2A, PSMC3IP, PSMG3, PXYLP1, QPCTL, RAD51B, RALGPS1, RAMP2, RARA, RBFOX2, RBM24, RBM34, RBPMS2, RCSD1, RDH13, REM1, RGS3, RHBG, RHO, RHOV, RIPOR1, RNF41, RPLP0, RPS21, RTKN2, SAE1, SAP18, SART1, SASH1, SCMH1, SCPEP1, SEMA4C, SERPINH1, SFN, SFXN3, SH3GLB2, SH3PXD2A, SIPA1L2, SKA3, SKI, SLC12A8, SLC22A5, SLC25A26, SLC25A44, SLC25A51, SLC38A2, SLC43A2, SLC45A1, SLC48A1, SLC6A6, SLCO3A1, SLX4IP, SMAD7, SMC3, SMC5, SNAI1, SNRPA, SNRPD2, SNX1, SNX25, SPNS2, SPNS3, SRL, SRSF5, SSBP4, SSNA1, STK33, STN1, STOML2, STUM, STX6, SULT2B1, SUSD6, TALDO1, TAMALIN, TBXAS1, TCF3, TCTA, TEF, TGFB2, TGFBR2, THBS3, THRA, TLCD2, TMEM160, TMEM184A, TMEM184B, TMEM184C, TMEM203, TMEM59L, TMEM88, TOMM20, TOP1, TRABD, TRIM47, TRIM66, TSC22D3, TSPAN13, TSPAN4, TSR1, TSSC4, TSSK6, TTC7B, TTPAL, TUBG1, TXN, TXN2, TXNIP, UCHL3, USE1, USP2, USP30, VAMP2, VASP, VEZF1, VGLL4, VPS18, VPS25, VPS29, WDR18, WDSUB1, WIPI1, WWTR1, XPO4, XRCC3, ZBTB16, ZFP36L1, ZFP36L2, ZFYVE28, ZHX2, ZMIZ1, ZMYND8, ZP3

Column: supp_gr.203679.115_Supplemental_Table_S2.xls-Intestine-Ensembl_Human_Gene_ID
Caption: Supplemental Material
Genes (595): AAGAB, AAMP, ABCD3, ACADVL, ACAP1, ACBD3, ACO2, ACTB, ACTMAP, ACTN1, ACTR2, ACVR1B, ACVRL1, ADA, ADAP1, ADPRM, AGPAT2, AK1, AK2, ALAD, ALDOA, AMH, AMOTL2, AMPD3, ANKRD52, ANP32B, ANXA11, ANXA6, AOPEP, APLP2, ARHGDIG, ARHGEF2, ARL8A, ARRDC2, ATP1A1, ATP1B1, ATP2A2, ATP5F1D, ATP6V0A1, ATRIP, B3GAT3, B4GALT1, BABAM2, BAD, BAG1, BAIAP2L1, BCAR1, BCAR3, BCL2L1, BCL9L, BHLHE40, BMPR1A, BORCS6, BTG2, C19orf47, C1S, C6orf89, CALM2, CAMK2A, CAPN5, CASC3, CAVIN1, CBLC, CCDC12, CD247, CD82, CDC42EP2, CDC6, CDK5RAP3, CDPF1, CDX1, CFAP184, CHAC1, CHGA, CIMAP1A, CIRBP, CLDN15, CLN8, CNKSR1, COL4A1, CORO1A, CORO1C, CORO2A, COTL1, COX4I1, COX4I2, CPLANE2, CPLX3, CREB3L1, CREBL2, CREG1, CRIP1, CRLF1, CSDC2, CSK, CSNK1D, CSNK1G2, CSRP1, CTC1, CTDNEP1, CTRB1, CTRB2, CTSS, CUEDC1, CYB561, CYB561D2, CYB5D1, CYFIP2, CYP2W1, CYTH1, DAO, DBP, DCAF5, DCAF7, DCTN4, DENND2B, DIPK1B, DLL3, DLL4, DLX4, DNAJA1, DNAL1, DNASE2, DOHH, DPF2, DPH1, DSTN, DTX3, DUSP1, DUSP16, DUSP6, DUSP7, DVL2, EDC3, EEF1G, EFHD2, EFNA1, EFNA2, EGFL7, EHD1, EIF4B, ELL, ELP5, EMC3, EMC8, EMG1, ENO2, ENSA, ERBB3, ERGIC1, ESD, ESRRA, ETS2, F11R, F3, FAM131C, FAM78A, FANCC, FANCD2, FBXL18, FERMT3, FKBP5, FKBP8, FLAD1, FNTB, FOS, FOSB, FOSL2, FOXF1, FOXJ1, FOXK1, FOXL1, FOXN1, FOXO3, FSCN1, FUBP3, FZR1, GADD45A, GALK1, GAPDH, GATD3, GCDH, GIMAP1, GIMAP1-GIMAP5, GIMAP4, GIMAP5, GIMAP6, GIMAP7, GIMAP8, GINS2, GIPC3, GLYCTK, GNA13, GNAI2, GNAT1, GNG12, GNG7, GNS, GOLPH3L, GOT1L1, GPHA2, GPS2, GPX3, GRB2, GRPEL1, GSE1, GTF2A2, HAPLN4, HBEGF, HEG1, HERPUD1, HES6, HIF1A, HK1, HKDC1, HM13, HNF4A, HNRNPF, HOOK2, HORMAD1, HOXB2, HOXB3, HOXB4, HOXB6, HOXB7, HOXB8, HOXB9, HSF5, HYAL3, HYOU1, ID1, ID3, IER5, IFITM5, IFRD2, IFT22, IGF2BP1, IL10RB, IL21R, INKA1, INO80, INPP4A, INPP5A, IQCH, IRF2BPL, IRF8, ISCU, ITLN1, ITM2C, ITPK1, JUNB, JUP, KAT5, KAT7, KAZALD1, KAZN, KCNH6, KCTD10, KHDRBS1, KIAA0232, KIAA0513, KIF22, KLF1, KLF13, KLF6, KLF7, KLHL36, KMT5B, KRT13, KRT14, KRT15, KRT16, KRT17, KRT19, KRT32, KRT35, KRT36, KRT4, KRT76, KRT79, KRT8, KRT9, KXD1, LACTB, LDB3, LDHD, LENG8, LGALS1, LGALS9, LGMN, LLGL2, LMNA, LOXL1, LPP, LRP5, LRRC23, LTAP1, LUC7L, LYSET, LZTS2, MACROD1, MAFK, MANSC1, MAP2K2, MARK3, MATN4, MAX, MB, MCL1, MDK, MEAK7, MED19, MEF2D, MGAT5, MGST3, MICOS10, MICU1, MIDN, MKNK2, MMP14, MND1, MOB3A, MRI1, MRPL43, MSH2, MSL1, MTFMT, MX1, MXI1, MYL12A, MYL12B, MYLK2, MYOZ2, NAA40, NAPA, NAPSA, NCLN, NCOR1, NDOR1, NEURL1B, NEUROG3, NFE2L2, NFKBIA, NFKBIB, NHERF1, NHSL3, NME7, NOL4L, NR1D1, NRARP, NRBP2, OMP, OTUB1, OXA1L, PA2G4, PACS2, PANX1, PCK1, PDCD4, PDE6D, PDGFRB, PDHX, PDK2, PDLIM1, PDPK1, PDZD7, PEBP1, PER1, PFKFB3, PFKFB4, PHB2, PHF20, PHF23, PHF5A, PHLDA3, PIAS4, PIM1, PIP5K1B, PKIG, PLCB3, PLCG2, PLEC, PLEKHA2, PLEKHA7, PLOD3, PNP, POC1B, POLA2, POLDIP2, POLR3GL, POLR3H, PPARA, PPP1R14B, PPP1R15B, PPP6R3, PRDX2, PRDX5, PRKAG2, PRKCZ, PRPF8, PRR15L, PRR5, PSMA6, PSMB8, PSMD3, PSMG3, PTGES2, PTGES3, PTP4A2, PTPN6, PTPRE, PTPRJ, PTRH2, PUF60, PYGM, QPCTL, RAB15, RACGAP1, RAD51B, RARA, RASSF1, RBM17, RBM8A, RBPMS2, RCOR2, RCSD1, RGP1, RGS3, RGS9, RHBG, RHOU, RHOV, RIBC2, RNASEH2A, RNF141, RNF19B, RNF41, RNFT1, ROM1, ROMO1, RPL18, RPRD2, RPS14, RPS16, RPS26, RPS27A, S1PR4, SACK1D, SARM1, SCPEP1, SCRN2, SCRT1, SDC4, SEMA3F, SERHL2, SESN1, SETD3, SF1, SFXN3, SHOC2, SIK1, SKI, SLC12A3, SLC12A8, SLC16A3, SLC20A2, SLC22A23, SLC25A28, SLC25A44, SLC25A51, SLC29A4, SLC32A1, SLC38A3, SLC3A2, SLC45A1, SLC46A1, SLC48A1, SLC6A6, SLC7A6, SLC7A6OS, SLC7A7, SLCO2B1, SMAD3, SNRNP27, SNRPA, SNRPD2, SNX1, SNX9, SOCS3, SPAG9, SPECC1L, SPG21, SPNS2, SPNS3, SPPL3, SPRED2, SRSF5, SRSF7, SSBP4, SSNA1, SSR1, SSR2, ST14, STAT3, STAT5A, STAT6, STK10, STK33, STUM, STX5, STX6, SUFU, SULT2B1, SUPT4H1, SUPT5H, SUSD6, TADA2B, TALDO1, TAMALIN, TAP2, TCF7L2, TEF, TGFBR2, THRA, TIA1, TIMM17A, TIMM50, TIMP2, TJP3, TLCD2, TLN1, TMC6, TMED10, TMEM106C, TMEM115, TMEM160, TMEM184A, TMEM203, TMEM254, TMEM54, TMEM59L, TMEM88, TNFRSF1A, TNIP1, TNNT2, TOB1, TP53I11, TPI1, TPM1, TRAPPC1, TRIM35, TRIM47, TRIM66, TRPV2, TSC22D3, TSEN54, TSHZ1, TSLIG1, TSPAN15, TSPAN18, TTLL11, TTPAL, TUSC2, TXN, TXNIP, UBALD2, UBR7, USF1, USP2, VAMP2, VASP, VDAC2, VEZF1, VGLL4, VPS18, VPS26A, VPS26C, VRK3, VTI1A, WASF2, WDR74, WDR82, WIPF2, WSB1, XBP1, YARS1, ZBTB16, ZCCHC24, ZFP36L1, ZFP36L2, ZFPM1, ZMIZ1, ZMYND8, ZNF710, ZNRD2

Column: supp_gr.203679.115_Supplemental_Table_S2.xls-Intestine-HGNC_symbol
Caption: Supplemental Material
Genes (596): AAGAB, AAMP, ABCD3, ACADVL, ACAP1, ACBD3, ACO2, ACTB, ACTMAP, ACTN1, ACTR2, ACVR1B, ACVRL1, ADA, ADAP1, ADPRM, AGPAT2, AK1, AK2, ALAD, ALDOA, AMH, AMOTL2, AMPD3, ANKRD52, ANP32B, ANXA11, ANXA6, AOPEP, APLP2, ARHGDIG, ARHGEF2, ARL8A, ARRDC2, ATP1A1, ATP1B1, ATP2A2, ATP5F1D, ATP6V0A1, ATRIP, B3GAT3, B4GALT1, BABAM2, BAD, BAG1, BAIAP2L1, BCAR1, BCAR3, BCL2L1, BCL9L, BHLHE40, BMPR1A, BORCS6, BTG2, C19orf47, C1S, C6orf89, CALM2, CAMK2A, CAPN5, CASC3, CAVIN1, CBLC, CCDC12, CD247, CD82, CDC42EP2, CDC6, CDK5RAP3, CDPF1, CDX1, CFAP184, CHAC1, CHGA, CIMAP1A, CIRBP, CLDN15, CLN8, CNKSR1, COL4A1, CORO1A, CORO1C, CORO2A, COTL1, COX4I1, COX4I2, CPLANE2, CPLX3, CREB3L1, CREBL2, CREG1, CRIP1, CRLF1, CSDC2, CSK, CSNK1D, CSNK1G2, CSRP1, CTC1, CTDNEP1, CTRB1, CTRB2, CTSS, CUEDC1, CYB561, CYB561D2, CYB5D1, CYFIP2, CYP2W1, CYTH1, DAO, DBP, DCAF5, DCAF7, DCTN4, DENND2B, DIPK1B, DLL3, DLL4, DLX4, DNAJA1, DNAL1, DNASE2, DOHH, DPF2, DPH1, DSTN, DTX3, DUSP1, DUSP16, DUSP6, DUSP7, DVL2, EDC3, EEF1G, EFHD2, EFNA1, EFNA2, EGFL7, EHD1, EIF4B, ELL, ELP5, EMC3, EMC8, EMG1, ENO2, ENSA, ERBB3, ERGIC1, ESD, ESRRA, ETS2, F11R, F3, FAM131C, FAM78A, FANCC, FANCD2, FBXL18, FERMT3, FKBP5, FKBP8, FLAD1, FNTB, FOS, FOSB, FOSL2, FOXF1, FOXJ1, FOXK1, FOXL1, FOXN1, FOXO3, FSCN1, FUBP3, FZR1, GADD45A, GALK1, GAPDH, GATD3, GCDH, GIMAP1, GIMAP1-GIMAP5, GIMAP4, GIMAP5, GIMAP6, GIMAP7, GIMAP8, GINS2, GIPC3, GLYCTK, GNA13, GNAI2, GNAT1, GNG12, GNG7, GNS, GOLPH3L, GOT1L1, GPHA2, GPS2, GPX3, GRB2, GRPEL1, GSE1, GTF2A2, HAPLN4, HBEGF, HEG1, HERPUD1, HES6, HIF1A, HK1, HKDC1, HM13, HNF4A, HNRNPF, HOOK2, HORMAD1, HOXB2, HOXB3, HOXB4, HOXB6, HOXB7, HOXB8, HOXB9, HSF5, HYAL3, HYOU1, ID1, ID3, IER5, IFITM5, IFRD2, IFT22, IGF2BP1, IL10RB, IL21R, INKA1, INO80, INPP4A, INPP5A, IQCH, IRF2BPL, IRF8, ISCU, ITLN1, ITM2C, ITPK1, JUNB, JUP, KAT5, KAT7, KAZALD1, KAZN, KCNH6, KCTD10, KHDRBS1, KIAA0232, KIAA0513, KIF22, KLF1, KLF13, KLF6, KLF7, KLHL36, KMT5B, KRT13, KRT14, KRT15, KRT16, KRT17, KRT19, KRT32, KRT35, KRT36, KRT4, KRT76, KRT79, KRT8, KRT9, KXD1, LACTB, LDB3, LDHD, LENG8, LGALS1, LGALS9, LGMN, LLGL2, LMNA, LOXL1, LPP, LRP5, LRRC23, LTAP1, LUC7L, LYSET, LZTS2, MACROD1, MAFK, MANSC1, MAP2K2, MARK3, MATN4, MAX, MB, MCL1, MDK, MEAK7, MED19, MEF2D, MGAT5, MGST3, MICOS10, MICU1, MIDN, MKNK2, MMP14, MND1, MOB3A, MRI1, MRPL43, MSH2, MSL1, MTFMT, MX1, MXI1, MYL12A, MYL12B, MYLK2, MYOZ2, NAA40, NAPA, NAPSA, NCLN, NCOR1, NDOR1, NEURL1B, NEUROG3, NFE2L2, NFKBIA, NFKBIB, NHERF1, NHSL3, NME7, NOL4L, NR1D1, NRARP, NRBP2, OMP, OTUB1, OXA1L, PA2G4, PACS2, PALM2AKAP2, PANX1, PCK1, PDCD4, PDE6D, PDGFRB, PDHX, PDK2, PDLIM1, PDPK1, PDZD7, PEBP1, PER1, PFKFB3, PFKFB4, PHB2, PHF20, PHF23, PHF5A, PHLDA3, PIAS4, PIM1, PIP5K1B, PKIG, PLCB3, PLCG2, PLEC, PLEKHA2, PLEKHA7, PLOD3, PNP, POC1B, POLA2, POLDIP2, POLR3GL, POLR3H, PPARA, PPP1R14B, PPP1R15B, PPP6R3, PRDX2, PRDX5, PRKAG2, PRKCZ, PRPF8, PRR15L, PRR5, PSMA6, PSMB8, PSMD3, PSMG3, PTGES2, PTGES3, PTP4A2, PTPN6, PTPRE, PTPRJ, PTRH2, PUF60, PYGM, QPCTL, RAB15, RACGAP1, RAD51B, RARA, RASSF1, RBM17, RBM8A, RBPMS2, RCOR2, RCSD1, RGP1, RGS3, RGS9, RHBG, RHOU, RHOV, RIBC2, RNASEH2A, RNF141, RNF19B, RNF41, RNFT1, ROM1, ROMO1, RPL18, RPRD2, RPS14, RPS16, RPS26, RPS27A, S1PR4, SACK1D, SARM1, SCPEP1, SCRN2, SCRT1, SDC4, SEMA3F, SERHL2, SESN1, SETD3, SF1, SFXN3, SHOC2, SIK1, SKI, SLC12A3, SLC12A8, SLC16A3, SLC20A2, SLC22A23, SLC25A28, SLC25A44, SLC25A51, SLC29A4, SLC32A1, SLC38A3, SLC3A2, SLC45A1, SLC46A1, SLC48A1, SLC6A6, SLC7A6, SLC7A6OS, SLC7A7, SLCO2B1, SMAD3, SNRNP27, SNRPA, SNRPD2, SNX1, SNX9, SOCS3, SPAG9, SPECC1L, SPG21, SPNS2, SPNS3, SPPL3, SPRED2, SRSF5, SRSF7, SSBP4, SSNA1, SSR1, SSR2, ST14, STAT3, STAT5A, STAT6, STK10, STK33, STUM, STX5, STX6, SUFU, SULT2B1, SUPT4H1, SUPT5H, SUSD6, TADA2B, TALDO1, TAMALIN, TAP2, TCF7L2, TEF, TGFBR2, THRA, TIA1, TIMM17A, TIMM50, TIMP2, TJP3, TLCD2, TLN1, TMC6, TMED10, TMEM106C, TMEM115, TMEM160, TMEM184A, TMEM203, TMEM254, TMEM54, TMEM59L, TMEM88, TNFRSF1A, TNIP1, TNNT2, TOB1, TP53I11, TPI1, TPM1, TRAPPC1, TRIM35, TRIM47, TRIM66, TRPV2, TSC22D3, TSEN54, TSHZ1, TSLIG1, TSPAN15, TSPAN18, TTLL11, TTPAL, TUSC2, TXN, TXNIP, UBALD2, UBR7, USF1, USP2, VAMP2, VASP, VDAC2, VEZF1, VGLL4, VPS18, VPS26A, VPS26C, VRK3, VTI1A, WASF2, WDR74, WDR82, WIPF2, WSB1, XBP1, YARS1, ZBTB16, ZCCHC24, ZFP36L1, ZFP36L2, ZFPM1, ZMIZ1, ZMYND8, ZNF710, ZNRD2
